Source: Rummagene, which extracts columns of genes from supplementary tables. Genes are given as human symbols even where the study used another organism, and not in the table's order.

Genes (11): CD34, CDH5, ICAM1, KDR, KIT, MCAM, NOS3, PECAM1, PROM1, PTPRC, VCAM1
Column: 10557_2021_7151_MOESM1_ESM.docx-5-Unnamed_0
Caption: An expanded Methods section is available in the **Online Data Supplement**  (DOCX 1561 kb)

Paper: PMC8578063
